Paper: PMC2943625 (part 1 of 2)
Source: Rummagene, which extracts columns of genes from supplementary tables. Genes are given as human symbols even where the study used another organism, and not in the table's order.

Column: supp_gkq287_SupplResults.xls-AR_mod_cand_and_targets-Modulator_candidates_and_targets_used_for_detecting_modulators_of_Androgen_Receptor_AR
Caption: Supplementary Data
Genes (126): AKT1, APOL2, APPBP2, ATF2, BAG1, BRCA1, CALR, CASP1, CASP3, CASP7, CAV1, CCND1, CCNE1, CCNH, CDC25B, CDC37, CDK6, CDK7, CDK9, COX5B, CREBBP, CTNNB1, DAP3, DAXX, DCAF6, DDC, EFCAB6, EGFR, EP300, ESR1, FHL2, FLNA, FOXO1, GAK, GAPDH, GSN, GTF2F2, GTF2H1, HDAC1, HIPK3, HMGB1, HSP90AA1, IARS1, IDE, JMJD1C, JUN, KAT2B, KAT5, KDM1A, MAPK1, MDM2, MED1, MED14, MYBBP1A, NCOA1, NCOA2, NCOA3, NCOA4, NCOR1, NCOR2, NFKB1, NISCH, NONO, NR0B1, NR0B2, NR2C1, NR2C2, NR3C1, NR5A1, NRIP1, NSD1, PA2G4, PAK6, PELP1, PIAS1, PIAS2, PIAS3, PIAS4, PNRC2, POU2F1, POU5F1, PRMT1, PRPF6, PSMC3IP, PTEN, PXN, RAC3, RACK1, RAD54L2, RAD9A, RAF1, RAN, RANBP9, RB1, RBAK, RCHY1, RELA, RNASEL, RNF14, RUNX1, RUNX2, SART3, SLC25A4, SMAD1, SMAD3, SMAD4, SP1, SPDEF, SRY, STAT3, SUMO1, SVIL, TGFB1I1, TGIF1, TLE5, TMF1, TRIM24, TRIP4, TSG101, UBE2I, UBE3A, UXT, WIPI1, XRCC5, XRCC6, ZMIZ1

Column: supp_gkq287_SupplResults.xls-AR_mod_cand_and_targets-Unnamed_2
Caption: Supplementary Data
Genes (63): ACACA, ACACB, ACP3, ACTA2, ACTG2, AMD1, AVP, BCHE, BCL2, CASP2, CCNG1, CDK8, DHCR24, ECM1, F9, FASN, FDPS, FGF13, FGF2, FGF8, FN1, HERC3, HMGCR, HMGCS1, HMGCS2, HOXC8, IFNAR1, IGFBP5, INSIG1, INSIG2, KLK14, KLK15, KLK3, KLKB1, LCP1, LIFR, ME1, MSMB, MUC1, MYC, MYL9, MYLK, NCOA6, NDRG1, NFKBIA, NKX3-1, NOL3, NUDT6, ODC1, PGC, PIGR, PIK3R3, PLAU, RAB4A, RARA, SCAP, SMS, SREBF1, SREBF2, TMPRSS2, TPM1, VEGFA, VEGFC

Column: supp_gkq287_SupplResults.xls-AR_mod_cand_and_targets-Unnamed_4
Caption: Supplementary Data
Genes (7): FOXA1, GTF2F1, IL6ST, KAT7, KLK2, PNRC1, RNF4

Column: supp_gkq287_SupplResults.xls-Result_trips_AR-Modulator_Gene_Symbol
Caption: Supplementary Data
Genes (46): ATF2, BAG1, BRCA1, CALR, CASP1, CAV1, CCND1, CCNE1, CDK6, COX5B, DDC, EFCAB6, EGFR, ESR1, FHL2, FLNA, FOXO1, HIPK3, JMJD1C, JUN, MDM2, MED1, NCOA1, NISCH, NR0B2, NR3C1, PAK6, PIAS2, PIAS4, PTEN, PXN, RAC3, RAD54L2, RAD9A, RB1, RBAK, RELA, RUNX1, RUNX2, SART3, SMAD3, SP1, SPDEF, SRY, TGFB1I1, ZMIZ1

Column: supp_gkq287_SupplResults.xls-Result_trips_AR-Target_Gene_Symbol
Caption: Supplementary Data
Genes (45): ACACA, ACACB, ACP3, ACTA2, ACTG2, AVP, BCHE, BCL2, CASP2, DHCR24, ECM1, FASN, FGF13, FGF2, FGF8, FN1, HMGCS2, HOXC8, IGFBP5, INSIG1, KLK14, KLK15, KLK3, KLKB1, LIFR, ME1, MSMB, MUC1, MYL9, MYLK, NCOA6, NDRG1, NFKBIA, NKX3-1, NOL3, ODC1, PGC, PIGR, PIK3R3, PLAU, RARA, SREBF1, TMPRSS2, TPM1, VEGFA

Column: supp_gkq287_SupplResults.xls-Global_M-F_and_F-T_pairs-Global_M-F_and_F-T_pairs_Modulator_candidates_are_binding_proteins_in_HPRD_targets_are_the_known_and_predicted_targets_in_TRED
Caption: Supplementary Data
Genes (1298): AATF, ABL1, ABRAXAS1, ABTB1, ACACA, ACP5, ACTA1, ACTB, ACTL6A, ACVR1, ACVR1B, ADRA1B, AFDN, AHR, AHRR, AIP, AKAP13, AKAP8, AKR1B1, AKT1, ALYREF, ANAPC10, ANAPC2, ANK3, ANKRD2, ANKRD27, ANTKMT, ANTXR1, ANTXR2, ANXA3, AP1B1, AP2A2, AP2B1, APBA2, APBB2, APEX1, APEX2, APOL2, APPBP2, AR, AREG, ARFGAP3, ARFRP1, ARHGEF6, ARID3A, ARIH2, ARL3, ARL4D, ARL5B, ARNT, ARNT2, ASH1L, ATF1, ATF2, ATF3, ATF4, ATF5, ATF6B, ATF7, ATF7IP, ATF7IP2, ATM, ATR, AURKA, AXIN1, AXIN2, BAG1, BANP, BAP1, BARD1, BATF, BATF3, BAZ1A, BCAR1, BCAS2, BCL3, BCL6, BCL6B, BCL7A, BCOR, BCR, BDNF, BHLHE40, BIN1, BMAL1, BMAL2, BMI1, BMPR1A, BMPR1B, BMX, BRAP, BRCA1, BRCA2, BRCC3, BRD8, BRF1, BRIP1, BTBD2, BTG1, BTG2, BTK, BTRC, CABLES2, CALM1, CALM2, CALM3, CALR, CAMK1, CAMK2A, CAMK2B, CAMK2D, CAMK2G, CAMK4, CAPN1, CARM1, CASP1, CASP3, CASP6, CASP7, CAV1, CBL, CCDC106, CCL18, CCL3, CCNA1, CCNA2, CCNB1, CCND1, CCND3, CCNE1, CCNH, CCNT1, CCR1, CCR5, CCT5, CD2, CD247, CD40LG, CD59, CDC16, CDC25A, CDC25B, CDC27, CDC34, CDC37, CDC40, CDC42, CDC6, CDK10, CDK2, CDK3, CDK4, CDK5, CDK6, CDK7, CDK9, CDKN2A, CDKN2C, CDKN3, CDX1, CDX2, CDX4, CEBPA, CEBPB, CEBPD, CEBPE, CEBPG, CEBPZ, CFDP1, CFLAR, CHD3, CHD9, CHEK1, CHEK2, CHIC2, CHUK, CIB1, CILK1, CISH, CITED1, CITED2, CITED4, CLASRP, CLSPN, CLTC, CNKSR1, CNOT9, COL4A1, COP1, COPS2, COPS3, COPS4, COPS5, COPS6, COPS7A, COPS8, COX17, COX5B, CPAP, CR2, CREB1, CREB3L1, CREB3L3, CREB5, CREBBP, CREM, CRK, CRKL, CSE1L, CSF2RB, CSF3R, CSH1, CSH2, CSNK1A1, CSNK1D, CSNK2A1, CSNK2A2, CSNK2B, CTBP1, CTCF, CTDP1, CTLA4, CTNNB1, CUL1, CUL5, CUL9, CXCR4, CXXC5, CYP11A1, DAB2, DACH1, DAP3, DAPK3, DAXX, DBP, DCAF6, DCLRE1C, DCP1A, DCP1B, DCUN1D1, DDB2, DDC, DDIT3, DDX21, DDX3X, DDX5, DDX54, DEK, DENND2B, DHCR24, DHX9, DIAPH1, DLG1, DLX1, DNAJB2, DNAJC7, DNMT3A, DNTTIP2, DPF2, DRG1, DROSHA, DUSP3, DUT, DVL1, DVL2, DYNC1H1, DYNLL1, DYRK1A, E2F1, E2F2, E2F3, E2F4, E2F5, E2F6, E4F1, EBF1, EBI3, ECSIT, EDF1, EEF1A1, EEF2, EFCAB6, EFEMP2, EGFR, EGLN2, EGR1, EID2, EIF1AD, EIF2AK2, EIF2AK4, EIF2S2, EIF3E, EIF3I, EIF3L, ELF1, ELF3, ELK1, ELK4, ELL, ELP2, ELP3, ELSPBP1, EN1, EP300, EPAS1, EPB41, EPC1, EPHB2, EPN2, EPOR, ERBB2, ERBB4, ERBIN, ERCC3, ERCC6, ERG, ERG28, ERH, ESR1, ESR2, ETHE1, ETS1, ETS2, ETV1, ETV6, EWSR1, EZH2, FABP1, FADD, FAF1, FANCA, FANCC, FANCD2, FBLN1, FBN2, FBXL12, FBXO30, FBXO34, FBXW11, FBXW7, FDXR, FER, FES, FGFR3, FGFR4, FHL2, FHL5, FKBP5, FLI1, FLII, FLNA, FLT1, FN1, FOS, FOSB, FOSL1, FOSL2, FOXA2, FOXG1, FOXH1, FOXM1, FOXO1, FOXO3, FOXO4, FUS, FXYD6, FYN, G3BP2, GABBR2, GABPA, GABPB1, GAK, GAPDH, GATA1, GATA2, GATA3, GATA4, GATAD2B, GDF6, GFI1B, GGA1, GHR, GLG1, GLI2, GLI3, GLRX, GMEB1, GMNN, GNAI1, GNL3, GPNMB, GPS1, GPS2, GRB10, GRB2, GRIN1, GRIPAP1, GRN, GSC, GSK3A, GSK3B, GSN, GSTM4, GTF2A1, GTF2B, GTF2F1, GTF2F2, GTF2H1, GTF2I, GTF2IRD1, H2AX, H2BC21, H3C14, HABP4, HAT1, HBP1, HCFC1, HCK, HDAC1, HDAC2, HDAC3, HDAC4, HDAC5, HDAC6, HDAC7, HDAC9, HDGF, HDLBP, HECW2, HES1, HES5, HEXIM1, HEY1, HEY2, HEYL, HGS, HHEX, HIF1A, HIF1AN, HIF3A, HIPK2, HIPK3, HIVEP1, HMG20A, HMGA1, HMGA2, HMGB1, HMGB2, HNF1A, HNF1B, HNF4A, HNRNPK, HNRNPM, HOMER3, HOMEZ, HOXA13, HOXA9, HOXB1, HOXB6, HOXC8, HOXD13, HPS6, HRAS, HSF1, HSP90AA1, HSP90AB1, HSPA4, HSPA8, HSPA9, HSPB1, HTT, HUWE1, IARS1, ID1, ID2, ID3, IDE, IFI16, IFNAR1, IFNAR2, IFNGR1, IGF1R, IGSF21, IKBKB, IKBKG, IL12RB1, IL12RB2, IL1RAP, IL23R, IL27RA, IL2RB, IL2RG, IL37, IL4R, IL6R, IL7R, ING2, ING4, ING5, INPP4A, INSR, IPO13, IRAK1, IRAK1BP1, IRAK2, IRF1, IRF2, IRF3, IRF4, IRF8, IRF9, IRX4, ISL1, ITGB3BP, ITK, JAK1, JAK2, JAK3, JDP2, JMJD1C, JPH3, JUN, JUNB, JUND, KAT2A, KAT2B, KAT5, KAT6A, KCNIP3, KDM1A, KDM2A, KDR, KHDRBS1, KIT, KLF1, KLF10, KLF4, KLF5, KLF6, KLF9, KMT5A, KPNA1, KPNA2, KPNA3, KPNA6, KPNB1, KRT10, KRT2, KRTAP4-12, LAMA4, LAMA5, LCK, LDLRAP1, LDOC1, LEF1, LEMD3, LEPR, LHX9, LITAF, LLPH, LMNA, LMO1, LMO2, LMO4, LPXN, LRIF1, LYL1, MAD2L1BP, MAF, MAFB, MAFG, MAGEA12, MAGEB18, MAGI1, MAGI2, MAP2K1, MAP2K3, MAP2K6, MAP3K14, MAP3K3, MAP3K7, MAP3K8, MAPK1, MAPK10, MAPK11, MAPK13, MAPK14, MAPK3, MAPK7, MAPK8, MAPK8IP1, MAPK9, MAPKAPK2, MAPKAPK5, MAX, MBD1, MCM3, MCM3AP, MCM5, MDC1, MDFI, MDK, MDM2, MDM4, MECOM, MECR, MED1, MED14, MED15, MED17, MED21, MED23, MED24, MED31, MED6, MEF2A, MEF2C, MEF2D, MEIS1, MEIS2, MEN1, MEOX1, MEOX2, MET, MEX3B, MIER1, MIS18BP1, MITF, MKNK2, MLH1, MLLT6, MMS19, MNAT1, MNDA, MOB4, MPG, MPHOSPH6, MST1R, MSX1, MSX2, MTA1, MTA2, MTF2, MTPN, MTREX, MVP, MXD1, MXI1, MYB, MYBBP1A, MYC, MYCBP, MYCBP2, MYO5B, MYOD1, MYOG, N4BP2, NAA10, NAA11, NAB1, NAB2, NACA, NAGK, NAT8, NAT9, NBN, NCAPG2, NCOA1, NCOA2, NCOA3, NCOA6, NCOA7, NCOR1, NCOR2, NDN, NDUFA13, NEDD4, NEDD8, NEDD9, NEK6, NELFB, NELFCD, NEUROG1, NFATC1, NFATC2, NFATC3, NFE2L1, NFE2L2, NFIB, NFIC, NFKB1, NFKB2, NFKBIA, NFKBIB, NFKBIE, NFKBIZ, NFRKB, NFYA, NFYB, NFYC, NISCH, NKRF, NKX2-1, NLK, NMI, NOLC1, NONO, NOS3, NOTCH1, NOTCH2, NOTCH4, NPAS2, NPAS4, NPAT, NPDC1, NPM1, NQO1, NR0B1, NR0B2, NR1H3, NR2C1, NR2C2, NR2E3, NR2F1, NR2F6, NR3C1, NR5A1, NRAS, NRBF2, NRIP1, NRIP2, NSD1, NUAK2, NUCLEOLIN, NUF2, NUFIP1, NUP153, NUP214, OCLN, OGT, PA2G4, PACS1, PAEP, PAFAH1B3, PAK1, PAK6, PAPOLA, PAPPA, PAPPA2, PARD3, PARP1, PARP10, PATJ, PAWR, PAX5, PAX6, PAX8, PAXIP1, PBK, PBX1, PBX2, PBX3, PCDH1, PCDHA4, PCGF6, PDCD11, PDGFRA, PDGFRB, PDIA3, PDX1, PEBP1, PELP1, PER1, PER3, PEX19, PFDN5, PGR, PHB1, PHB2, PIAS1, PIAS2, PIAS3, PIAS4, PIGQ, PIK3R1, PIK3R3, PIN1, PIP, PIR, PITX1, PITX2, PKNOX1, PKNOX2, PLAG1, PLAGL1, PLEKHB1, PLIN3, PLK4, PLSCR1, PML, PNRC2, POGZ, POLA1, POLR1B, POLR2A, POLR2C, POLR2K, POU1F1, POU2F1, POU3F4, POU4F1, POU4F2, POU5F1, PPA1, PPARD, PPARGC1A, PPARGC1B, PPIB, PPP1CA, PPP1CB, PPP1R13B, PPP1R13L, PPP2CA, PPP2R1A, PPP2R1B, PPP4C, PQBP1, PRDM2, PRDM4, PRDX1, PREB, PRIM1, PRKACA, PRKAR1A, PRKAR1B, PRKAR2A, PRKCA, PRKCD, PRKCZ, PRKD1, PRKDC, PRKG1, PRKRA, PRMT1, PRMT2, PRPF40A, PRPF6, PRTFDC1, PRTN3, PSAP, PSG2, PSG9, PSMA3, PSMA7, PSMB4, PSMC3IP, PSMC5, PSMD1, PSMD11, PSMD8, PTCD3, PTEN, PTGES2, PTGES3, PTK2, PTK2B, PTMA, PTPN1, PTPN11, PTPN2, PTPN6, PUM1, PURA, PXN, PYDC1, RAB13, RAB1A, RAB25, RAB2B, RAB30, RAB34, RAB38, RAB3B, RAB4A, RAB6B, RAB9A, RAC1, RAC2, RAC3, RACK1, RAD51, RAD54L2, RAD9A, RAF1, RALA, RAN, RANBP9, RAP2A, RARA, RARB, RASD2, RASL12, RAX, RB1, RBAK, RBBP4, RBBP7, RBBP8, RBFOX2, RBL1, RBL2, RBM23, RBM39, RBPMS, RBX1, RCHY1, RECQL5, REL, RELA, RELB, REPS2, RET, REXO4, RFC1, RFX1, RFX4, RGS3, RHEBL1, RHOD, RHOG, RHOJ, RING1, RIPK2, RIT1, RMND5B, RNASEL, RNF111, RNF123, RNF14, RNF25, RNF4, ROCK1, RPA1, RPA2, RPL18A, RPL28, RPL30, RPL6, RPLP0, RPS13, RPS14, RPS27A, RPS6KA1, RPS6KA2, RPS6KA3, RPS6KA4, RPS6KA5, RRAS2, RRM2, RSF1, RSPH14, RUNX1, RUNX1T1, RUNX2, RUNX3, RUVBL2, RXRA, RXRB, RXRG, RYBP, S100A2, SAFB, SAFB2, SAP130, SART3, SASH3, SAT1, SCAMP1, SENP6, SERPINA3, SERPINB9, SERTAD2, SETD7, SF3A1, SF3B1, SGK1, SHANK3, SHC1, SHISA5, SIM1, SIM2, SIN3A, SIPA1L1, SIRT1, SIRT2, SIX3, SKI, SKIL, SKP2, SLC25A4, SLC30A9, SMAD1, SMAD2, SMAD3, SMAD4, SMAD5, SMAD6, SMAD7, SMAD9, SMARCA4, SMARCA5, SMARCB1, SMARCC1, SMARCC2, SMARCD1, SMARCE1, SMC1A, SMN1, SMURF1, SMURF2, SNAPIN, SNCA, SND1, SNIP1, SNRK, SNRNP70, SNRPN, SNW1, SOD1, SORBS1, SOS1, SOX10, SOX11, SOX13, SOX2, SOX3, SOX5, SOX7, SOX8, SP1, SP100, SP2, SP3, SP4, SPAG9, SPDEF, SPEN, SPI1, SPIB, SPTBN1, SQSTM1, SRC, SREBF1, SREBF2, SRF, SRI, SRY, SSRP1, SSTR3, SSX4, ST13, ST6GALNAC2, STAC3, STAG1, STAMBP, STAMBPL1, STAP2, STARD13, STAT1, STAT2, STAT3, STAT4, STAT5A, STAT5B, STAT6, STK11, STK11IP, STK16, STK35, STK36, STK4, STMN1, STRAP, STRN, STUB1, STX5, SUFU, SULT1E1, SUMO1, SUMO2, SUMO3, SUMO4, SUPT3H, SUV39H1, SVEP1, SVIL, SYK, TAB1, TADA3, TAF1, TAF10, TAF11, TAF1A, TAF1B, TAF1C, TAF4, TAF4B, TAF6, TAF9, TAF9B, TAOK2, TAP1, TBC1D1, TBK1, TBP, TCF20, TCF3, TCTA, TDG, TDP2, TEK, TEP1, TERT, TFAP2A, TFAP2B, TFAP2C, TFDP1, TFDP2, TFE3, TGFB1I1, TGFBR1, TGFBR2, TGFBRAP1, TGIF1, TGIF2, TGM2, THAP8, THRA, THRB, TIAM1, TKTL2, TLE1, TLE4, TLE5, TLX1, TM9SF2, TMED1, TMF1, TNFRSF14, TNFRSF1A, TNFRSF1B, TNFSF11, TNIP2, TNNT1, TOB1, TOP1, TOP2A, TOP2B, TOPBP1, TP53, TP53BP1, TP53BP2, TP53RK, TP63, TP73, TPD52L3, TPM1, TPM2, TPM3, TRADD, TRAP1, TRAPPC6A, TREX2, TRIAP1, TRIB3, TRIM11, TRIM24, TRIM28, TRIM59, TRIM62, TRIP11, TRIP4, TRIP6, TRRAP, TSC2, TSC22D3, TSG101, TSHR, TSLP, TSSK3, TTF1, TTF2, TTR, TUBA1A, TUBA1B, TUBA3C, TUBA4A, TUBA8, TUBB, TUBG1, TWIST1, TXN, TYK2, U2AF2, UBA52, UBB, UBE2A, UBE2D3, UBE2I, UBE2K, UBE2L3, UBE2Z, UBE3A, UBR5, UBTF, UBXN1, UHRF2, UNC5CL, USB1, USF1, USF2, USP11, USP2, USP45, USP7, UTF1, UXT, VCP, VDR, VEPH1, VHL, VHLL, VIM, VRK1, VSIR, VSX2, WBP2, WDR33, WEE1, WHR1, WIPI1, WT1, WTIP, WWOX, WWP1, WWP2, WWTR1, XBP1, XPC, XPO1, XPO5, XRCC1, XRCC5, XRCC6, YAP1, YBX1, YWHAG, YWHAH, YWHAZ, YY1, ZBED5, ZBTB11, ZBTB16, ZBTB17, ZBTB44, ZBTB7A, ZCCHC10, ZCCHC14, ZDHHC3, ZDHHC4, ZEB1, ZEB2, ZFHX3, ZFYVE9, ZHX1, ZIC1, ZIC2, ZIC3, ZKSCAN7, ZMIZ1, ZMYM2, ZMYND11, ZNF107, ZNF148, ZNF24, ZNF329, ZNF350, ZNF41, ZNF423, ZNF467, ZNF510, ZNF521, ZNF622, ZNF76, ZNF8, ZNF83, ZNHIT6, ZSCAN4

Column: supp_gkq287_SupplResults.xls-Global_M-F_and_F-T_pairs-Unnamed_1; supp_gkq287_SupplResults.xls-Global_M-F_and_F-T_pairs-Unnamed_3
Caption: Supplementary Data
Genes (119): AR, ARNT, ATF1, ATF2, ATF3, ATF4, ATF6, BCL3, BCL6, BRCA1, CEBPA, CEBPB, CEBPD, CEBPE, CEBPG, CREB1, CREM, E2F1, E2F2, E2F3, E2F4, E2F6, EGR1, EGR2, EGR4, ELK1, ELK3, EPAS1, ERG, ESR1, ESR2, ETS1, ETS2, ETV4, FLI1, FOS, GLI1, GLI2, GLI3, HIF1A, HLF, HOXA1, HOXA10, HOXA5, HOXA7, HOXA9, HOXB1, HOXB13, HOXB2, HOXB3, HOXB4, HOXB7, HOXB8, HOXB9, HOXC8, HOXD10, HOXD9, JUN, JUNB, JUND, LEF1, MYB, MYBL1, MYBL2, MYC, NFIC, NFIX, NFKB1, NFKB2, PAX1, PAX2, PAX3, PAX5, PAX6, PAX8, PGR, POU2F1, POU2F2, POU2F3, POU3F1, POU3F2, POU5F1, PPARA, PPARD, PPARG, RARA, RARB, RARG, REL, RELA, RELB, SMAD1, SMAD2, SMAD3, SMAD4, SMAD6, SMAD7, SP1, SP2, SP3, SP4, SPI1, STAT1, STAT2, STAT3, STAT4, STAT5A, STAT5B, STAT6, TAL1, TFAP2A, TFAP2C, TFDP1, TLX1, TP53, TP73, USF1, USF2, WT1

Column: supp_gkq287_SupplResults.xls-Global_M-F_and_F-T_pairs-Unnamed_4
Caption: Supplementary Data
Genes (1998): A2M, AARS1, AASDHPPT, ABCA1, ABCA2, ABCB1, ABCB10, ABCB4, ABCC1, ABCC2, ABCC3, ABCC4, ABCD2, ABCE1, ABCG1, ACAA1, ACACA, ACACB, ACE, ACHE, ACOX1, ACOX2, ACP3, ACP5, ACR, ACSL1, ACSL3, ACTA1, ACTA2, ACTG1, ACTG2, ACTR2, ACTR6, ACVR1C, ADA, ADA2, ADAM28, ADAM8, ADAMTS1, ADAMTS14, ADAMTS3, ADAMTS4, ADARB1, ADD1, ADD3, ADGRB1, ADGRB2, ADGRE1, ADGRG5, ADH6, ADH7, ADIPOR1, ADIPOR2, ADM, ADORA1, ADRA1A, ADRA1B, ADRA1D, ADRA2B, ADRB1, ADRB2, ADRB3, AEBP1, AFP, AGA, AGER, AGPAT4, AGT, AGTR1, AGTR2, AGXT, AHR, AHSG, AICDA, AIRE, AK3, AKR1B1, AKR1C1, AKR1C2, AKR1C3, AKR7A2, AKT1, ALAS1, ALAS2, ALB, ALDH1A1, ALDH1A3, ALDH3A1, ALDH3A2, ALDH5A1, ALDOA, ALDOB, ALDOC, ALG12, ALOX15, ALOX15B, ALOX5, ALOX5AP, ALPG, ALPI, ALPP, AMD1, AMELX, AMELY, AMH, AMPD3, AMPH, ANGPT2, ANGPTL4, ANK3, ANKRD1, ANKRD16, ANKRD26, ANKRD27, ANLN, ANOS1, ANPEP, ANTXR1, ANXA13, ANXA2, ANXA8, AOC2, AOC3, AOX1, AP1B1, APBB1, APC, APCS, APEX1, APLN, APLP1, APOA1, APOA2, APOB, APOC3, APOE, APOH, APP, APRT, AQP1, AQP2, AQP3, AR, ARC, AREG, ARG1, ARHGAP20, ARHGDIG, ARHGEF17, ARID3B, ARID4A, ARNT, ARNT2, ARPC5L, ARR3, ARSB, ASB14, ASB2, ASB9, ASIC2, ASNS, ATF1, ATF2, ATF3, ATM, ATP10A, ATP12A, ATP1A1, ATP1A3, ATP2A2, ATP2A3, ATP2B1, ATP5F1A, ATP5F1B, ATP5PB, ATP6V0B, ATP6V1B2, ATP6V1E1, AURKB, AVP, AXL, B2M, B3GAT3, B4GALT1, B4GALT5, BACE1, BACH1, BAG1, BAK1, BAMBI, BARD1, BAX, BBC3, BCAT1, BCHE, BCKDHA, BCL10, BCL11A, BCL2, BCL2L1, BCL3, BCL6, BCL9L, BCLAF1, BDKRB1, BDKRB2, BECN1, BFSP2, BGN, BID, BIK, BIRC2, BIRC3, BIRC5, BIRC6, BIRC7, BLVRA, BLZF1, BMP4, BMP6, BMP8B, BMX, BNIP3, BPI, BRAF, BRCA1, BRCA2, BRD2, BSG, BST1, BTBD7, BTG1, BTG2, BTG4, BTK, BTN3A3, BTRC, BUB1B, BUB3, C1QBP, C1QTNF1, C1S, C21orf58, C3, C4A, C4BPB, C8G, C9orf72, CA2, CA7, CA9, CACUL1, CAD, CALB1, CALB2, CALCA, CALCR, CALM1, CALR, CARHSP1, CASP1, CASP10, CASP3, CASP4, CASP8, CASR, CAT, CAV1, CAV2, CBLN1, CBS, CBX5, CCDC7, CCKBR, CCL11, CCL16, CCL17, CCL2, CCL20, CCL3, CCL4, CCL5, CCL7, CCN1, CCN2, CCN5, CCNA1, CCNA2, CCNB1, CCND1, CCND2, CCND3, CCNE1, CCNG1, CCR2, CCR5, CCR7, CCT5, CCT8, CD14, CD163, CD19, CD1D, CD2, CD209, CD22, CD28, CD33, CD34, CD36, CD38, CD4, CD40, CD40LG, CD44, CD5, CD53, CD58, CD6, CD68, CD69, CD7, CD72, CD74, CD79A, CD79B, CD80, CD83, CD86, CD8A, CD9, CD99, CDC25C, CDC37, CDC42, CDC5L, CDC7, CDCA3, CDH1, CDH15, CDH16, CDH17, CDH20, CDH3, CDH5, CDK11A, CDK2, CDK4, CDK5, CDK6, CDK9, CDKN1A, CDKN1B, CDKN2B, CDKN2C, CDKN2D, CDX1, CEACAM1, CEACAM5, CEACAM6, CEBPA, CEBPB, CEL, CELF1, CELSR1, CENPE, CENPF, CERS3, CETP, CFLAR, CFTR, CGA, CHAT, CHEK1, CHEK2, CHGA, CHI3L1, CHRM3, CHRNA3, CHRNA7, CHRNB4, CHRNE, CHUK, CIITA, CIMIP1, CITED1, CITED2, CKS1B, CKS2, CLASP2, CLC, CLDN2, CLDN23, CLDN5, CLK1, CLN5, CLNS1A, CLTC, CLU, CNMD, CNTN1, COL11A1, COL11A2, COL18A1, COL1A1, COL2A1, COL3A1, COL6A1, COL6A2, COL6A3, COL7A1, COMT, COPA, COPS5, COQ7, COX15, COX4I1, COX6A2, COX7A1, COX7C, CPS1, CPT1A, CPT1B, CPT2, CRABP2, CREB1, CREBBP, CRH, CRHBP, CRX, CRYZ, CSE1L, CSF1, CSF2, CSF2RA, CSF3, CSF3R, CSN2, CSNK1E, CSNK2A1, CSNK2A2, CSNK2B, CSRP1, CSTA, CSTB, CSTF1, CTBS, CTF1, CTH, CTNNB1, CTSB, CTSD, CTSH, CTSK, CTSO, CUL5, CUZD1, CX3CL1, CXCL1, CXCL10, CXCL11, CXCL12, CXCL2, CXCL3, CXCL5, CXCL8, CXCL9, CXCR2, CXCR4, CYBB, CYC1, CYGB, CYLD, CYP11A1, CYP11B1, CYP11B2, CYP17A1, CYP19A1, CYP1A1, CYP1A2, CYP1B1, CYP21A2, CYP26A1, CYP27A1, CYP27B1, CYP2B6, CYP3A4, CYP3A7, CYP4A11, CYP7A1, CYYR1, DAB2, DAD1, DAP3, DBH, DBI, DCLRE1C, DCN, DCT, DCTN3, DDB1, DDB2, DDC, DDIT4, DDIT4L, DDO, DDX18, DDX20, DDX5, DECR1, DECR2, DEFA3, DEK, DES, DFFB, DGKA, DGKB, DGKD, DGKE, DGKG, DHFR, DHRS2, DHRS4, DHX34, DHX8, DIO2, DIRAS2, DKC1, DKK1, DLC1, DLD, DLL1, DMD, DMRT1, DNAAF2, DNAAF4, DNAJA3, DNASE1L2, DNASE2, DNER, DNTT, DOCK9, DOK1, DPAGT1, DPF2, DPYD, DRD1, DRG1, DSG1, DSG2, DSG3, DSPP, DTX1, DUSP1, DUSP11, DUSP12, DUSP4, DUT, E2F1, E2F2, E2F3, E2F4, E2F5, EBAG9, EBI3, EBNA1BP2, ECE1, ECM1, EDARADD, EDIL3, EDN1, EDN2, EDNRB, EED, EEF1A1, EEF1A2, EEF1B2, EFEMP1, EGF, EGFR, EGLN1, EGLN2, EGLN3, EGR1, EHHADH, EI24, EIF2B2, EIF2S1, EIF4E, EIF4G1, EIF4G2, ELANE, ELF3, ELF4, ELK1, ELK4, ELN, ELOVL6, EMILIN1, EMX2, EN1, ENAH, ENG, ENO1, ENPEP, ENPP2, ENPP3, EP300, EPHA2, EPM2A, EPO, EPX, ERBB2, ERCC1, ERF, ERG, ERH, ERN2, ERO1A, ERVW-1, ESR1, ESR2, ETF1, ETS1, ETS2, ETV3, ETV4, EXO1, EXOC3, EXT2, EZH2, F12, F13A1, F2, F2R, F3, F8, F9, FABP3, FABP7, FADS2, FAIM, FANCC, FAS, FASN, FBLN1, FBLN2, FBP1, FBP2, FCAR, FCER1A, FCER2, FCGR1A, FCGR3A, FDFT1, FDPS, FDXR, FEN1, FES, FGA, FGB, FGF1, FGF13, FGF2, FGF4, FGF7, FGF8, FGFR1, FGFR3, FGG, FGL2, FH, FHIT, FKBP3, FLI1, FLII, FLNA, FLT1, FLT3, FMR1, FN1, FNBP4, FOLR1, FOS, FOSL1, FOXA2, FOXD1, FOXE1, FPGT, FPR1, FSHB, FSHR, FSTL3, FURIN, FUT4, FYN, G6PC2, G6PD, GAA, GABPA, GABRA4, GABRA5, GADD45A, GADD45B, GADD45G, GAGE4, GALC, GALK2, GALNS, GALNT2, GALNT3, GALR1, GAMT, GART, GAS1, GATA1, GATA2, GATA3, GATD3, GBA1, GBE1, GBP1, GCG, GCHFR, GCK, GCLC, GCLM, GCM1, GDF15, GDI2, GDNF, GFAP, GH2, GHRL, GINM1, GJA1, GLI1, GLP1R, GLUD1, GLYAT, GM2A, GML, GNAI1, GNAI2, GNLY, GNRH1, GNRHR, GOLPH3, GOT1, GP6, GP9, GPANK1, GPC3, GPD2, GPR158, GPX2, GPX3, GPX4, GRIA4, GRIK5, GRIN2B, GRIN2D, GRK3, GRM5, GRPR, GSK3A, GSTM1, GSTM2, GSTP1, GTF2B, GTF2E1, GTF2H3, GTF3C1, GTF3C2, GUCA2A, GUCA2B, GUCY1B1, GUCY2C, GUSB, GYPC, GZMB, H2AC18, H2AC20, H2AC21, H2AZ1, H2BC13, H2BC21, H3-3A, H3-4, H3C1, HAGHL, HAL, HAT1, HBA2, HBE1, HBZ, HCFC1, HCK, HDAC1, HERPUD1, HES1, HESX1, HEXA, HEXB, HEY1, HFE, HHLA1, HIC1, HIF1A, HIVEP1, HK1, HK2, HLA-C, HLA-DOA, HLA-DOB, HLA-DQB1, HLA-DRA, HLA-E, HLA-F, HLA-G, HMBS, HMGA2, HMGB1, HMGB2, HMGB3, HMGCS1, HMGCS2, HMGN2, HMGN4, HMMR, HMOX1, HNF4A, HOMER3, HOOK1, HOOK2, HOXA1, HOXA10, HOXA2, HOXA4, HOXA5, HOXA7, HOXB2, HOXB4, HOXB7, HOXB8, HOXB9, HOXC13, HOXC8, HOXD4, HOXD9, HP, HPGD, HPS4, HPSE, HRAS, HRH1, HRH3, HSD11B1, HSD11B2, HSD17B1, HSD17B2, HSD17B4, HSPA1A, HSPA4, HSPA5, HSPA8, HSPB1, HSPD1, HTR1A, HTR1F, HTR2A, HTR4, HUNK, IAPP, IBSP, ICAM1, ICAM2, ICAM4, ID1, ID2, ID3, ID4, IER3, IER5, IFNA1, IFNAR1, IFNAR2, IFNB1, IFNG, IFNGR1, IGF1, IGF1R, IGF2, IGF2R, IGFBP1, IGFBP2, IGFBP3, IGFBP5, IGL, IGLL1, IHH, IKBKG, IL10, IL11, IL12B, IL12RB1, IL13, IL13RA2, IL15, IL15RA, IL17F, IL17RD, IL18BP, IL1A, IL1B, IL1R1, IL1RN, IL2, IL24, IL2RA, IL2RB, IL3, IL3RA, IL4, IL5, IL5RA, IL6, IL6ST, IL7R, IMPA2, IMPDH2, INHBA, INHBE, INS, INSIG1, INSR, IRF1, IRF3, IRF4, IRF7, IRS1, ISG20, ITGA2, ITGA2B, ITGA4, ITGA5, ITGA6, ITGAD, ITGAL, ITGAM, ITGAV, ITGAX, ITGB1, ITGB2, ITGB3, ITGB3BP, ITIH1, ITPR1, ITPRID2, IVL, JAG2, JAK2, JAK3, JCHAIN, JPH2, JRK, JUN, JUNB, JUND, JUP, KAT7, KCNA4, KCNA5, KCNC4, KCNG4, KCNH4, KCNH8, KCNJ16, KCNJ2, KCNK10, KCNMA1, KCNMB1, KCNN3, KDM4C, KDM6A, KDR, KHDRBS1, KHSRP, KIAA0586, KIF22, KIF24, KIF4A, KIN, KISS1, KIT, KLF5, KLK14, KLK15, KLK3, KLKB1, KNTC1, KRT1, KRT12, KRT14, KRT16, KRT17, KRT18, KRT19, KRT4, KRT5, KRT6A, L1CAM, LAMA4, LAMB1, LAMC1, LBP, LBR, LCAT, LCK, LCP1, LDHA, LDHB, LDHC, LDLR, LEF1, LENEP, LEP, LGALS3, LHB, LHCGR, LIF, LIG1, LIG3, LIG4, LIPA, LIPC, LIPE, LITAF, LMO1, LMO2, LOX, LOXL1, LPL, LRIG1, LRP3, LRP8, LRRTM1, LRSAM1, LSP1, LTA, LTB, LTC4S, LTF, LYL1, LYN, LYPLAL1, LYZ, M6PR, MAD1L1, MAD2L1, MADCAM1, MAGEA4, MAGEC3, MAGEF1, MAGOH, MAN2B1, MAP1A, MAP2K6, MAP3K12, MAP3K14, MAP3K7, MAP4, MAP4K2, MAP4K5, MAPK1, MAPK14, MAPK6, MAPRE1, MAPT, MARK4, MAT2A, MAT2B, MATN1, MBD4, MBD5, MBL2, MBP, MBTPS1, MC1R, MCAM, MCL1, MCM2, MCM3, MCM3AP, MCM5, MCM6, MCM7, MCM8, MCTS1, MDK, MDM2, ME2, MEFV, MEP1B, MET, METTL3, MGAT3, MGAT5B, MGMT, MGP, MIA, MIA2, MICA, MIF, MIMS2, MIP, MIPEP, MITF, MLH1, MMAB, MME, MMP11, MMP12, MMP13, MMP14, MMP15, MMP19, MMP2, MMP21, MMP23B, MMP26, MMP28, MMP3, MMP7, MMP9, MMUT, MNDA, MOB3B, MOG, MOSPD3, MPG, MPHOSPH10, MPL, MPO, MPST, MRAS, MRPL12, MRPL19, MRPL3, MRPL38, MRPL40, MRPL42, MRPS23, MRPS6, MS4A2, MSH2, MSH6, MSMB, MSR1, MSX1, MT1A, MT1X, MT3, MTCH1, MTHFD1, MTHFR, MTRR, MTSS1, MUC1, MUC2, MUC4, MUC5AC, MXI1, MYB, MYBL1, MYBL2, MYC, MYCL, MYCN, MYH10, MYH6, MYH9, MYO6, MYOC, MYOD1, MYT1, N4BP1, NAGK, NAIP, NANS, NAP1L4, NAT1, NBL1, NCAM1, NCF1, NCF2, NCF4, NCOA2, NCOA3, NCOA4, NCOA6, NCOR1, NCR2, NDRG1, NDRG4, NDUFA7, NDUFAB1, NDUFC1, NDUFV1, NDUFV3, NEDD9, NEK2, NEK4, NELL1, NF1, NFATC2, NFATC4, NFE2, NFE2L1, NFIC, NFKB1, NFKB2, NFKBIA, NFYA, NFYB, NFYC, NHLH1, NHLH2, NIF3L1, NIN, NINJ1, NINJ2, NIPSNAP1, NKTR, NKX2-1, NKX2-5, NKX2-8, NKX6-1, NME1, NME2, NME3, NMU, NNAT, NOL3, NOLC1, NOS1, NOS2, NOS3, NOX1, NPC1, NPEPL1, NPHS1, NPM1, NPPA, NPR1, NPR2, NPTX2, NPY, NPY1R, NQO1, NQO2, NR0B2, NR1D1, NR1H3, NR3C1, NR3C2, NR4A1, NR4A2, NR4A3, NR5A1, NRAS, NRCAM, NRG1, NRG2, NRGN, NRP1, NT5E, NTF3, NTHL1, NTRK1, NTRK3, NTS, NUCLEOLIN, NUDT4, NUDT6, NUP210, NXT1, OAS2, OAT, OCA2, ODAD2, ODC1, OGFR, OGN, OPN3, OPRM1, ORC1, OSM, OTC, OTX2, OVGP1, OXT, OXTR, P2RX1, P2RX2, P2RX3, P2RX4, P2RX5, P2RY10, P2RY2, P2RY4, PA2G4, PAEP, PAFAH1B1, PAICS, PAK5, PALD1, PAPSS1, PAPSS2, PARK7, PAX2, PAX5, PAXBP1, PBX4, PCBP4, PCDHB11, PCK1, PCK2, PCNA, PCNT, PCOLCE, PCSK1, PCSK2, PCSK6, PDC, PDCD2, PDCL, PDE4D, PDE4DIP, PDE5A, PDE6A, PDE6B, PDE7A, PDE8A, PDE9A, PDGFB, PDGFC, PDGFRA, PDGFRB, PDHA1, PDHX, PDXK, PDXP, PDYN, PECAM1, PEG3, PENK, PERP, PES1, PEX3, PEX5, PF4, PFAS, PFDN5, PFKFB1, PFKFB2, PFKFB3, PFKFB4, PFKL, PFKP, PFN2, PGC, PGK1, PGR, PGRMC1, PHLDB1, PIAS3, PIGB, PIGQ, PIGR, PIK3CA, PIM1, PIR, PITX2, PITX3, PKD1, PKD1L1, PKLR, PLA2G4A, PLA2G6, PLAAT4, PLAT, PLAU, PLAUR, PLCG1, PLEKHB1, PLEKHF2, PLIN2, PLK1, PLK2, PLN, PLP1, PLSCR1, PMAIP1, PMP22, PNOC, PNRC1, POLA2, POLB, POLD1, POLD2, POLE2, POLG2, POLR2C, POLR2D, POLR2F, POLR2G, POLR3D, POLR3F, POMC, PON1, POR, POU1F1, POU2AF1, POU2F1, POU3F2, POU4F1, POU5F1, PPARA, PPARD, PPARG, PPAT, PPBP, PPIA, PPL, PPP1R15A, PPP1R3C, PPP1R3E, PPP1R7, PPP2R2B, PPP2R2C, PPP2R2D, PPP4C, PPRC1, PPT1, PRC1, PRDM1, PRDM2, PRDX3, PREB, PRF1, PRG2, PRG3, PRKAB1, PRKACA, PRKAR1A, PRKCA, PRKCI, PRKCSH, PRKDC, PRKG2, PRL, PRNP, PROC, PRODH, PRPH, PRPSAP1, PRRG1, PRRX1, PRSS21, PRSS8, PRTN3, PSAT1, PSEN1, PSEN2, PSG1, PSG4, PSG9, PSMA4, PSMA7, PSMB9, PSMC6, PSMD14, PSORS1C2, PTAFR, PTCRA, PTEN, PTGDS, PTGER2, PTGES, PTGFR, PTGS1, PTGS2, PTH, PTHLH, PTK2B, PTMA, PTN, PTP4A1, PTPA, PTPN13, PTPN5, PTPN6, PTPN7, PTPRC, PTPRG, PTTG1, PTX3, PUM3, PURB, PVR, PXMP2, RAB40C, RABIF, RAD18, RAD51, RAD51B, RAD52, RAD54L, RAG2, RALBP1, RALGDS, RANBP1, RARA, RARB, RARG, RB1, RBMX, RBP1, RBP3, RECK, RECQL4, REG1A, REL, RELA, RELB, REN, RET, RETN, REV3L, RFC2, RFC3, RFC4, RGL3, RGN, RHOA, RIPK1, RIPK2, RNASE2, RNF111, RNF128, RNF31, RNF41, RNMT, RORA, RPA3, RPE65, RPL10, RPL10A, RPL15, RPL23A, RPL31, RPL35, RPL36A, RPL6, RPS10, RPS15, RPS4X, RPS6, RPS6KA1, RPS6KB1, RPS8, RRM1, RRM2B, RTN2, RTN4, RUNX1, RUNX2, RUVBL2, RXRG, S100A6, S100A8, S100A9, SAA1, SAA2, SAFB2, SALL1, SAV1, SAYSD1, SCARB1, SCARB2, SCARF1, SCD, SCG3, SCGB1A1, SCGB1D1, SCML1, SCML4, SCNN1G, SDC4, SEC63, SEL1L, SELE, SELP, SEMA6B, SEPHS1, SERF2, SERPINA1, SERPINA3, SERPINB1, SERPINB2, SERPINB5, SERPINB9, SERPINC1, SERPINE1, SERPINE2, SERPINF1, SESN1, SESN2, SF1, SFN, SFPQ, SFTPA1, SFTPB, SFTPC, SFTPD, SGCG, SGSH, SH2D1A, SH2D3C, SH3BGR, SH3GLB1, SHH, SHMT1, SHMT2, SIAH1, SIM2, SIN3A, SLA, SLC10A1, SLC10A2, SLC10A3, SLC11A1, SLC13A4, SLC13A5, SLC14A2, SLC15A1, SLC16A14, SLC19A1, SLC19A3, SLC1A3, SLC1A4, SLC20A1, SLC22A16, SLC22A6, SLC22A8, SLC25A14, SLC25A21, SLC25A4, SLC26A3, SLC26A7, SLC28A1, SLC2A1, SLC2A13, SLC2A3, SLC2A4, SLC34A2, SLC35F3, SLC35F6, SLC35G1, SLC38A6, SLC39A14, SLC3A2, SLC5A1, SLC5A5, SLC6A19, SLC6A2, SLC6A3, SLC6A4, SLC6A6, SLC7A9, SLC9A1, SLC9A3, SLCO4A1, SLPI, SMAD4, SMARCA1, SMARCA2, SMARCA4, SMARCB1, SMPD1, SMPD2, SMPD3, SMUG1, SNAI2, SNAP91, SNAPC1, SNRPB, SNRPE, SNRPF, SNRPG, SNTB2, SNX19, SOCS1, SOCS2, SOCS3, SOD1, SOS1, SOX11, SOX9, SP1, SP110, SP3, SPANXA1, SPATA2, SPHK1, SPI1, SPIB, SPIDR, SPINK1, SPINT1, SPN, SPO11, SPP1, SPRR1A, SPRR1B, SPRR2A, SPRR3, SPRY2, SRC, SREBF1, SREBF2, SRF, SRM, SRMS, SRPRA, SRR, SRRM2, SS18L1, SSR4, SSRP1, SSTR1, SSTR2, SSX2, ST13, STAM, STAR, STARD13, STARD3, STAT1, STAT3, STK4, STMN1, STX11, STXBP1, STXBP5L, SUCLG1, SUGP2, SULF2, SULT1A2, SUPT4H1, SURF1, SURF2, SUZ12, SYCP3, SYK, SYN1, SYN2, SYNE2, SYNGR1, TAC3, TAC4, TACR1, TAF10, TAF11, TAF1C, TAF4B, TAF5L, TAF6, TAF7, TAF9, TAL1, TALDO1, TAP1, TAS1R2, TAT, TBC1D16, TBCC, TBL2, TBP, TBXAS1, TCF3, TCF4, TCF7, TCF7L1, TCF7L2, TCIRG1, TCN2, TEAD1, TEAD4, TEK, TENT4A, TERF1, TERF2, TERT, TF, TFAM, TFAP2A, TFAP2C, TFEC, TFF1, TFF2, TFF3, TFIP11, TFPI2, TFRC, TG, TGFA, TGFB1, TGFB2, TGFB3, TGFBI, TGFBR2, TGFBRAP1, TGM1, TGM4, TH, THBD, THBS1, THOP1, THPO, THRB, TIGD3, TIMP1, TIMP2, TIMP3, TIMP4, TINF2, TK1, TLE1, TLE4, TLR2, TLR4, TMOD3, TMPO, TMSB10, TNC, TNF, TNFAIP2, TNFAIP6, TNFRSF10A, TNFRSF10B, TNFRSF10D, TNFRSF11B, TNFRSF1B, TNFRSF8, TNFSF10, TNFSF14, TNNC1, TNNC2, TNPO1, TOM1, TOP1, TOP2A, TOP3A, TOR1B, TP53, TP53I11, TP53I3, TP73, TPH1, TPI1, TPO, TRA, TRADD, TRAF1, TRAF2, TRAP1, TRAPPC4, TRB, TRD, TRERF1, TRH, TRHR, TRIM22, TRIM25, TRIM26, TRIM45, TRIP12, TRIT1, TRPC7, TRPM2, TRPS1, TSC1, TSC22D3, TSHB, TSHR, TSNAX, TTC6, TTK, TTR, TUBA4A, TUFT1, TWF2, TXN, TXNDC5, TXNRD1, TYMS, TYR, TYROBP, TYRP1, UBE2I, UBE2L3, UBE3A, UBN1, UBP1, UBTF, UCHL1, UCP1, UCP2, UCP3, UGT1A10, UGT2B17, UGT2B4, UGT2B7, UGT8, UHRF1, UMPS, UNC119, UNC5B, UNG, UPF3B, UPP1, UQCRB, UROS, USF1, USF2, USP1, USP25, UTF1, UTRN, VAMP2, VARS2, VAV1, VCAM1, VCP, VDAC2, VEGFA, VEGFB, VEGFC, VEGFD, VGF, VHL, VIM, VIP, VIPR1, VPREB1, VPS11, VPS4A, VWF, WARS1, WAS, WBP1L, WBP4, WDHD1, WDR3, WEE1, WNT1, WNT7A, WRAP73, WRN, WT1, WWP1, XAGE5, XBP1, XDH, XPC, XPNPEP1, XRCC2, XRCC5, YME1L1, YWHAH, ZCCHC8, ZFP36, ZFP36L1, ZFP90, ZMYM1, ZNF165, ZNF202, ZNF224, ZNF26, ZNF267, ZNF268, ZNF292, ZNF395, ZNF540, ZNF543, ZNF614
